Source: Rummagene, which extracts columns of genes from supplementary tables. Genes are given as human symbols even where the study used another organism, and not in the table's order.

Genes (7): ASCL1, DLL3, INSM1, MYCL, NEUROD1, NOTCH1, POU2F3
Column: 12022_2022_Article_9722.nxml--Unnamed_0
Caption: also positively associated with NOTCH1. MYCL1 was strongly negatively correlated with NOTCH1 and INSM1. POU**2**  Reciprocal correlation among the genes testedNOTCH1ASCL1DLL3NEUROD1INSM1POU2F3MYCL1

Genes (8): ASCL1, DLL3, INSM1, MYCL, NEUROD1, NOTCH1, POU2F3, YAP1
Column: 12022_2022_Article_9722.nxml--Parameter
Caption: also positively associated with NOTCH1. MYCL1 was strongly negatively correlated with NOTCH1 and INSM1. POU**2**  Reciprocal correlation among the genes testedNOTCH1ASCL1DLL3NEUROD1INSM1POU2F3MYCL1

Paper: PMC9420091
